Paper: PMC3558998
Source: Rummagene, which extracts columns of genes from supplementary tables. Genes are given as human symbols even where the study used another organism, and not in the table's order.

Column: v1.xml-Table_1-Gene
Genes (5): CYBA NCF4 NCF1 NCF2 CYBB

Column: v1.xml-Table_3-Gene
Genes (10): RAB27A GFI1 CSF3R HAX1 ELANE SLC37A4 G6PC3 LYST CSF3 AP3B1
